Paper: PMC4991480
Gene lists read by software from the paper's tables and supplementary files (Rummagene). Names were converted to human gene symbols, whatever the organism studied; row order is not kept.

Column: oncotarget-07-20621.nxml--Analyte
Caption: and maintain the growth of the tumor [2]. We tested the levels of both M**1**  Multiplex ELISA of GL261 supernatantsSTAT6STAT5STAT3STAT4STAT1
Genes (18): IL7 VEGFA CXCL10 IL5 IL13 IL6 IL4 CXCL9 LIF IL2 IL17A IL3 CCL2 IL15 CALCA CCL5 IL10 IL9
